Paper: PMC3503631
Gene lists read by software from the paper's tables and supplementary files (Rummagene). Names were converted to human gene symbols, whatever the organism studied; row order is not kept.

Column: etm-04-03-0469.nxml--Rat_genes
Caption: 2 sec and 60°C for 30 sec. The primer sequences used are presented in **Table I**  Primer sequences used in real-time RT-PCR amplification of cDNA prepared from rat islet cells of three different groupsGLUT2GCKKir6.2SODCATGAPDH
Genes (5): CAT, GAPDH, GCK, SLC2A2, SOD1
